Source: Rummagene, which extracts columns of genes from supplementary tables. Genes are given as human symbols even where the study used another organism, and not in the table's order.

Genes (5): C2, C3, C4A, C5, C6
Column: jvb-20-e20200178.nxml--CEAP_classification; jvb-20-e20200178.nxml--Classificação_CEAP
Caption: em que se necessitou de punção e drenagem de coágulo retido está demonstrada na **Tabela 4**  Classificação clínica, etiológica, anatômica e patológica (CEAP) em cada grupo conforme a necessidade de punção em diferentes ocasiões para drenagem de coágulo retido. Não houve diferença estatística entre os gruposC1C2C3C4C5C6Total

Paper: PMC8218854
